Paper: PMC5159885
Source: Rummagene, which extracts columns of genes from supplementary tables. Genes are given as human symbols even where the study used another organism, and not in the table's order.

Column: srep38968-s2.xls-Sheet1-Supplemental_Table_1_List_of_Genes_with_Nonsense_or_Frameshift_Mutations_in_Burkitt_s_Lymphoma_with_the_Corresponding_Murine_Orthologs_and_Designed_sgRNAs
Caption: Supplementary Table S1
Genes (88): RHBDD3 PPP6R2 GNA13 ZNF239 MAP3K6 SP3 TET2 CAD FBXO11 CYP4F22 FANCA PTPRC ADNP CREBBP SKA3 WBP1L MTMR4 TFAP4 POLRMT MRPS34 ID3 NCOR1 DDX3X CUX1 BIN2 POLQ DLGAP1 ARID1A ACAD11 PDE4DIP PMAIP1 UBR5 KIFC3 CUZD1 ARHGAP9 GOLGB1 TSC1 ZNF518A PUSL1 SMARCAD1 RET ANKMY2 EIF2AK3 CCT6B FHIP2A STK36 CDH26 TSC22D3 ARHGEF2 ANKRD17 HNRNPD TULP3 MYO6 ELMO3 SIN3A C18orf54 IDUA ALKBH1 PC FAM184A NOD1 ZNF292 ATG16L2 PHIP RFX7 WDR27 PLS1 DOCK4 SLC29A2 NHLH1 PCBP1 TMEM179B C1orf174 GCA KDM6A BCL6 SRGAP2 CDC73 SNX5 SPIRE2 DHX58 CC2D1B SRRM2 LSG1 CDC50A C3orf52 LCP1 MST1
